Paper: PMC7403990
Gene lists read by software from the paper's tables and supplementary files (Rummagene). Names were converted to human gene symbols, whatever the organism studied; row order is not kept.

Column: ijms-21-05173.nxml--Biomarker
Caption: be useful for the diagnosis, monitoring, and even prognosis of all of these diseases (**Table 1**)  Salivary Biomarkers involved in main oral pathologies diagnosis and prognosisCortisolNitric OxideROSCRPPDTNF- αOLPIIL1IL1α & IL1βMRONJIL1RAIL4IL6IL8IL10IL12IL17IL23IL37RANKLMIP-1OPGOSCALPLDHASTALTMMP8MMP9TIMP1HGFNLRP3CD44B2MSP1PSPCA6TGFβEGF
Genes (23): MMP8 ROS1 EGF IL6 IL4 LSS CD44 TNFRSF11B IL10 B2M CA6 GPT SP1 MMP9 CXCL8 TIMP1 CRP TNFSF11 HGF NLRP3 IL17A IL37 IL1A
